Paper: PMC5577383
Source: Rummagene, which extracts columns of genes from supplementary tables. Genes are given as human symbols even where the study used another organism, and not in the table's order.

Column: NIHMS885618-supplement-4.xlsx-Sheet1-Unnamed_5
Genes (5): ARHGEF26, CDH13, IRS1, LOX, PDE3A

Column: nihms885618.nxml--Combined
Caption: After meta-analysis, 15 new loci exceeded genome-wide significance (Tables 1–**2**)  New Loci from analysis of UK Biobank and CARDIoGRAMplusC4D 1000G imputation studyGeneFN1UMPS-ITGB5FGD5RHOA(FGF5)(MAD2L1)RP11-664H17.1HNF1ACFDP1CDH13TGFB1
Genes (7): CDH13, CFDP1, FGD5, FN1, HNF1A, RHOA, TGFB1

Column: NIHMS885618-supplement-5.xlsx-Sheet_1-Unnamed_4
Genes (8): ARHGEF26, BCAR1, CCDC92, CDH13, CFDP1, DHX36, IRS1, ZNF664

Column: NIHMS885618-supplement-6.xlsx-key_snp_combined_csv-Unnamed_1
Genes (10): ARHGEF26, CCDC92, CDH13, CFDP1, FGD5, FN1, HNF1A, LOX, RHOA, TGFB1
